Paper: PMC11431520
Source: Rummagene, which extracts columns of genes from supplementary tables. Genes are given as human symbols even where the study used another organism, and not in the table's order.

Column: genes-15-01156.nxml-Table_A1-Antibody
Genes (8): CARM1, PRMT7, PRMT6, PRMT2, PRMT1, PRMT8, PRMT5, PRMT3
